Paper: PMC6094889
Source: Rummagene, which extracts columns of genes from supplementary tables. Genes are given as human symbols even where the study used another organism, and not in the table's order.

Column: 12931_2018_Article_857.nxml--NCBI_Gene_Symbol
Caption: The top 25 upregulated genes in each condition are shown in Tables 2 and **3**  Top 25 up-regulated genes in NSIP vs. IPF (SAM analysis)LRP2IFI44LSLC39A8SCN1ALNX2WARSSLC6A14FZD5PCDH9F11RSAD2NECAB1MFSD2ASDR16C5MOP-1OAS-2PHACTR1PIGAIFIT3C1orf162ATP8A1FMO5GBP4ZNF385BSLCO4C1
Genes (23): ATP8A1, C1orf162, F11, FMO5, FZD5, GBP4, IFI44L, IFIT3, LNX2, LRP2, MFSD2A, NECAB1, PCDH9, PHACTR1, PIGA, RSAD2, SCN1A, SDR16C5, SLC39A8, SLC6A14, SLCO4C1, WARS1, ZNF385B

Column: 12931_2018_857_MOESM3_ESM.docx-0-NCBI_Gene_Symbol
Caption: GSEA, RT-PCR, IHC and serum measurements are provided in the Additional files 1, 2, **3**  Table S1. Top 25 upregulated genes in IPF vs. control (SAM analysis). Table S2. IPF vs. control, Ingenuity Pathway Analysis (IPA). In IPA, “functions” are divided in 3 categories: “disease and disorders”, “molecular and cellular functions” and “physiological system development and function”. Table S3. Top 25 upregulated genes in NSIP vs. control (SAM analysis). Table S4. NSIP vs. control, Ingenuity Pathway Analysis (IPA). In IPA, “functions” are divided in 3 categories: “disease and disorders”, “molecular and cellular functions” and “physiological system development and function”. Table S5. Gene expression of cellular senescence biomarkers in IPF vs. NSIP and vs. normal controls. Significantly upregulated genes are indicated with *. Pro- and anti-fibrotic properties of metalloproteinases (MMPs) are indicated in brackets under the gene name. Table S6. Summary of immunohistochemistry findings in IPF and NSIP. Table S7. Receiver operating characteristic (ROC) analysis of serum biomarkers vs. 12-month clinical progression. (DOCX 47 kb)
Genes (23): BPIFB1, CD163, CFH, COL3A1, CP, DDX3Y, DNAH12, DNAH6, DSC3, DYNC2H1, EIF1AY, ESF1, KRT5, LUC7L3, MMP1, MT-ND6, PDCD4, POSTN, PROM1, SENP6, TMF1, ZBBX, ZNF841

Column: 12931_2018_857_MOESM3_ESM.docx-2-NCBI_Gene_Symbol
Genes (23): BIRC3, CCDC186, CD163, COL3A1, CP, DDX21, DYNC2H1, EIF4A2, ESF1, GCC2, IFT80, IVNS1ABP, LUC7L3, MPHOSPH10, MT-ND6, PI15, PNN, POSTN, TARS1, TMF1, USP47, ZNF841, ZNF845

Column: 12931_2018_857_MOESM3_ESM.docx-4-NCBI_Gene_Symbol
Genes (15): ACTA2, COL1A1, IGFBP2, IGFBP4, IGFBP5, MMP10, PAPPA, PDGFA, PDGFB, SPP1, TCEAL1, TGFB2, TGFB3, TP53, VCAM1
